Paper: PMC11327975
Source: Rummagene, which extracts columns of genes from supplementary tables. Genes are given as human symbols even where the study used another organism, and not in the table's order.

Column: sj-docx-1-jpc-10.1177_21501319241272023.docx-0-Question_number; sj-docx-1-jpc-10.1177_21501319241272023.docx-1-Question_number
Genes (6): ACKR2 TMEM102 UBA7 MB21D2 CENPX MAB21L3

Column: sj-docx-1-jpc-10.1177_21501319241272023.docx-2-Question_number
Genes (5): TMEM102 MAB21L3 ACKR2 CENPX MB21D2
